Source: Rummagene, which extracts columns of genes from supplementary tables. Genes are given as human symbols even where the study used another organism, and not in the table's order.

Genes (348): P2RY6, UBE2L6, FLVCR2, FAM20A, LRRN1, ALAS2, SIGLEC8, IFIT3, COL5A3, PGLYRP1, MSR1, MPO, AK4, MUC1, DDX60L, KNDC1, RNF213, CEACAM1, RSAD2, ITGA7, EIF3CL, TRIM22, FBLN2, DSC2, ASPHD2, H4C8, RPS26, SDC3, FCGBP, S100A12, FCGR1A, CLEC6A, JCHAIN, NOG, SLC26A8, TMEM51, MED12L, SIGLEC14, IRF7, LILRB4, FBXO6, IFI27, NRN1, DUSP2, VPS9D1, ELANE, PARP14, SECTM1, LRRN3, HP, SERPING1, PLAAT5, CD274, GASK1B, FN1, PDE9A, SLC6A9, BMX, SPNS3, HEATR9, TFEC, RAP1GAP, CAMP, TMEM150B, SIGLEC11, KLC3, ATP8A2, MARCO, CEACAM6, EML6, LAP3, DOCK4, GBP5, TMEM140, ANXA3, SLC4A1, KLKB1, SDC1, LHFPL2, PODN, IRF1, MYOF, PRRG4, SOCS3, YBX3, SAMD9L, TAP1, GBP6, IFI6, RUFY4, ZNF365, KLHDC7B, OAS2, OAS1, CXCL10, H2BC18, LAMP3, GGT5, TNFSF13B, BTNL9, GYPB, G0S2, OASL, ZDHHC19, HS3ST1, GRAMD1B, BEND7, PLXNB3, IGF2BP3, IFIH1, GAS6, NSG1, XAF1, CYB561, NAIP, SELENBP1, RAB6B, TIFA, BHLHE41, HBD, DDX60, LTF, CACNA1E, RTP4, GBP2, OTOF, SAMD14, IL15RA, ANKRD22, MOV10, CRISP3, AK5, GRIN3A, BPI, TPPP, AFF1, FAM167A, PRUNE2, PRRT2, GK, MSRB2, MYL9, CLEC4D, SPATS2L, CASP5, SLAMF8, RHBDF2, TIMM10, GBP3, DEFA3, XK, DDIAS, ABCA13, LEF1, SLC16A11, C1QB, AQP10, ASPRV1, SMCO4, GDF7, EPSTI1, PML, SMARCD3, BOLA2B, CETP, APOL6, TNFSF10, MXRA8, FCGR3B, AZU1, IFITM1, GCH1, RMI2, PHF24, C1QC, CHPT1, CCL23, DEFA4, ANKDD1A, HRK, TTC24, HPCAL4, P2RY14, OSM, SAMD4A, TLR5, LIMK1, COLGALT2, LIPN, APOL2, STAT2, ZNF662, LYPD2, AIM2, IL27, AJAP1, ESPN, ASGR2, IFI35, LIMK2, EPB41L3, CCR9, BCAM, ABCA1, GM2A, MT2A, SLC6A12, REG4, LY6E, LGALS3BP, PEG10, MCEMP1, WARS1, TYMP, NTNG2, SUCNR1, AP5B1, MMP9, DYSF, FRMD3, ETV7, BCAT1, GSTM3, MMP28, LCN2, GADD45G, KCNMA1, TAP2, BATF2, DOK7, C3AR1, EXOC3L1, TNFAIP6, LCN8, BMAL2, SOCS1, CD300LD, MMRN1, TSPEAR, TRIM6, CMPK2, CIMAP1B, CENPK, COL4A3, DHRS9, VAMP5, CALHM6, SPATC1, GPER1, SERPINB10, MS4A4A, MGAM2, COL17A1, STX11, NINL, ISM1, ATF3, AHSP, PRTN3, KLHDC8B, RAB20, KRT1, TMEM92, TMT1B, NPAS2, SORT1, PLSCR1, S100B, ZNF391, CEACAM8, XCR1, WHRN, KCNJ15, ZBP1, PDCD1LG2, MAP7, PARP9, CYP26B1, SPTB, GBP4, XRN1, KIR3DL2, JAK2, C1QTNF3, PLEK2, KREMEN1, ASIC1, IFI44L, KLRC2, OLFM4, KCNJ2, CDCP1, SDC2, SCARF1, PSMB9, SEPTIN4, TRPV4, RAB39A, S100A8, TGM2, KLF5, LRRK2, APOL1, ISG15, DUSP3, GBP1, IFI44, HBG1, MMP8, ADM, FZD5, COCH, IL15, STAT1, CD209, IFITM3, SLC6A8, OLR1, IDO1, LPL, TNFSF15, PIK3AP1, H2BC7, APOL4, GPR84, PROS1, H2BC12, RTP5, TCN2, DEFA1, SNCA, C2, IFIT2, CD177, EML5, RHCE, DRC8, DEGS2, S100A9, SLC49A3, SIGLEC1, ARL17B, ITGA2B, C1QA, PSTPIP2, CCL4L2, WDFY1, OAS3
Column: 41467_2018_4579_MOESM3_ESM.xlsx-Supplementary_Data_1-Supplementary_Data_1_The_whole-blood_373-gene_transcriptional_signature_of_TB_derived_from_RNA-seq_Berry_London_cohort
Caption: then independently re-derived from the Berry London RNA-seq data (Supplementary Figure 2c; Supplementary Data **1**)  Supplementary Data 1

Genes (349): ASPRV1, FCGR1A, ISM1, SDC3, PLEK2, GBP4, OSM, NSG1, SMCO4, PODN, LYPD2, YBX3, FRMD3, DOCK4, MAP7, SIGLEC8, LCN2, GPER1, NRN1, CD177, IDO1, HRK, GBP2, ATF3, IFI27, TCN2, FAM167A, DEFA1, PARP9, XAF1, COL17A1, S100B, LY6E, IFI6, GRAMD1B, SECTM1, IL15, PRRT2, MPO, SDC1, ZDHHC19, C2, TLR5, S100A8, ANKDD1A, DOK7, TMEM150B, SLC6A9, SPNS3, SAMD4A, SERPINB10, OLR1, TNFSF13B, GBP5, DUSP3, LCN8, S100A12, GADD45G, AK5, DHRS9, HBG1, H2BC12, REG4, TYMP, SOCS1, CDCP1, GASK1B, TIMM10, C3AR1, IFI35, KCNJ2, GGT5, SDC2, COL5A3, GPR84, OAS2, CEACAM8, RUFY4, PDE9A, DRC8, FBLN2, RTP4, LAP3, GAS6, MSR1, IFIT2, GSTM3, DEFA4, RAB6B, G0S2, IRF7, FBXO6, TIFA, ZBP1, LILRB4, BHLHE41, LHFPL2, SORT1, GCH1, SLC6A8, RHBDF2, IFI44, IFIH1, RSAD2, UBE2L6, SPTB, ALAS2, BOLA2B, MUC1, RAB39A, IL27, KCNJ15, TFEC, ADM, CEACAM1, IFITM3, TMEM51, PEG10, CLEC6A, GM2A, MED12L, ANKRD22, KLHDC7B, SOCS3, ETV7, CEACAM6, PLSCR1, LRRK2, EPB41L3, FCGBP, MSRB2, KRT1, LRRN1, EPSTI1, DEFA3, LPL, PHF24, RNF213, CD300LD, APOL4, OAS3, ISG15, RAP1GAP, OAS1, CACNA1E, CMPK2, PSTPIP2, CALHM6, VPS9D1, SEPTIN4, PLXNB3, SIGLEC5, KREMEN1, SIGLEC1, CYP26B1, NOG, COCH, MYOF, IL15RA, SAMD9L, PRTN3, CCR9, BATF2, STAT2, CCL23, MCEMP1, C1QB, ITGA2B, SPATC1, C1QA, FAM20A, BPI, PML, STX11, ABCA13, SLC16A11, PGLYRP1, CASP5, LEF1, PSMB9, CIMAP1B, BMX, TNFAIP6, SLC6A12, PRRG4, COL4A3, KNDC1, CENPK, CXCL10, HS3ST1, LTF, WHRN, LIPN, BEND7, TRIM6, LIMK2, LRRN3, KLC3, TMEM92, AHSP, ZNF662, AJAP1, FLVCR2, OASL, IFITM1, OLFM4, MMP28, MYL9, NPAS2, GK, ELANE, LGALS3BP, ESPN, CAMP, PARP14, IGF2BP3, FZD5, C1QC, COLGALT2, MMP9, MARCO, SPATS2L, MGAM2, SUCNR1, TNFSF10, NAIP, ASIC1, DSC2, RMI2, ARL17B, SIGLEC11, PROS1, HP, ATP8A2, TRIM22, WARS1, S100A9, SMARCD3, SLC26A8, IRF1, EML6, LIMK1, BCAT1, SLC4A1, RAB20, CHPT1, SIGLEC14, H4C8, TAP1, KLF5, AK4, XRN1, RHCE, PIK3AP1, KCNMA1, CETP, DDX60L, BCAM, MS4A4A, CD209, TNFSF15, ASGR2, GYPB, KIR3DL2, SAMD14, WDFY1, AIM2, MMP8, ASPHD2, TPPP, APOL1, CCL4L2, XCR1, SCARF1, EML5, AZU1, CLEC4D, HBD, IFIT3, ABCA1, RTP5, P2RY14, PRUNE2, JCHAIN, KLKB1, OTOF, ITGA7, KLHDC8B, DDIAS, HEATR9, TTC24, LAMP3, DDX60, APOL2, BMAL2, NINL, GDF7, C1QTNF3, SERPING1, SLAMF8, VAMP5, IFI44L, CYB561, MT2A, HPCAL4, PLAAT5, DEGS2, AFF1, MXRA8, APOL6, SNCA, MMRN1, XK, TMEM140, GBP1, AP5B1, MOV10, SCO2, SELENBP1, TSPEAR, BTNL9, EXOC3L1, PDCD1LG2, JAK2, GBP3, TRPV4, EIF3CL, AQP10, GBP6, H2BC18, TGM2, CD274, STAT1, SLC49A3, TMT1B, DUSP2, RPS26, FCGR3B, FN1, GRIN3A, DYSF, P2RY6, TAP2, CRISP3, ANXA3, NTNG2, ZNF365, KLRC2, ZNF391
Column: 41467_2018_4579_MOESM3_ESM.xlsx-Supplementary_Data_1-Unnamed_1
Caption: then independently re-derived from the Berry London RNA-seq data (Supplementary Figure 2c; Supplementary Data **1**)  Supplementary Data 1

Genes (68): EXOC3L1, GBP1, MX1, ATF3, TNFSF10, IFIT5, RSAD2, SCO2, SERPING1, LY6E, BATF2, RTP4, PML, CD274, GBP6, GRIN3A, GBP5, EIF2AK2, CEACAM1, P2RY14, IFI6, ETV7, C2, IFIT3, ISG15, NRN1, PLSCR1, UBE2L6, IFITM3, APOL1, XAF1, OASL, IFIH1, C1QC, CACNA1E, HERC5, SPATS2L, RSPH9, ANKRD22, FFAR3, IFI44, EPSTI1, OAS3, GBP4, FCGR1A, IFIT2, IFIT1, PDCD1LG2, CMPK2, IFI44L, LAMP3, DHRS9, FBXO6, ZBP1, IRF7, AIM2, OAS2, RIGI, MT2A, IFI35, SLC26A8, OTOF, LAP3, OAS1, IL27, SAMD9L, C1QB, SEPTIN4
Column: 41467_2018_4579_MOESM5_ESM.xlsx-Supplementary_Data_3-Unnamed_1
Caption: LTBI (without outliers), in both the Berry and Leicester datasets (Fig. 9d; Supplementary Data **3**)  Supplementary Data 3

Paper: PMC6008327
